Paper: PMC12403584 (part 6 of 9)
Gene lists read by software from the paper's tables and supplementary files (Rummagene). Names were converted to human gene symbols, whatever the organism studied; row order is not kept.

Column: 12915_2025_2390_MOESM16_ESM.xlsx-Sheet1-Supplementary_Table_S9_Source_data_of_the_marker_genes_of_four_T_cell_subtypes_in_Fig_4e
Genes (1898): CSNK2A1, ATP5MK, PTGS1, GPR65, HDAC11, COL4A2, UCP2, NABP1, MYDGF, COX5B, FURIN, BIRC5, KIFC1, PLCB1, RPS24, GIT2, MYL6, RASSF5, STMN1, GLUD1, JPT1, RPL24, PTPN1, CCDC82, AAMP, IGF2, CKS2, JAK1, SLC66A2, CEP85, CDKN2D, RUNX1, EEF1AKMT2, VCL, TMCO1, MYH9, FCER1G, PPIB, BRD7, RPS20, MBOAT7, CHRAC1, HCST, PFDN4, PCDH17, RPS29, CLNS1A, DCK, DMD, HADHA, MAFF, NOL7, PTTG1, COXFA4, CSPP1, IDH2, NFYB, PAWR, SQLE, ANXA11, MED1, HS6ST1, SNAI1, PTPRJ, COX17, MRPL23, ENAH, ABCF1, AK2, SPAG16, MAST4, UBAC2, CCNA2, AURKA, ATXN10, MYB, ITGA4, HP1BP3, PARP1, MAPK6, GNAI3, MAPK1, ATP6V0B, RSRC1, SAFB2, DNAJC7, HMGN1, ARL6IP6, GSPT1, SPC24, RNF13, TP53I11, CUL3, UIMC1, RRM1, TOB2, EIF3M, DLC1, PACSIN2, PDIA4, LPAR6, ACTA2, DDX54, PCBP2, POLE4, CD52, SH3KBP1, PDHB, LAMC1, ELOC, ACER3, GMNN, ALOX5, CTNNA1, ISG15, ORMDL2, PTGER4, TRIP12, TMBIM1, NFKB1, UCHL5, AP3B1, SEMA5A, PLAU, B3GNT2, SH2B3, NFKBIA, SNRPG, SAFB, CNKSR3, PTPN22, LSM7, ATP5MC1, RBBP8, DDX27, NUSAP1, FCER1A, PSMA4, PPP1R2, H3-3A, CDH13, DCUN1D1, VPS41, KPNA4, IL17RA, MTA2, GMPS, ATP5PD, CASS4, ARID5B, IMPDH2, ZDHHC20, CKAP5, RPS19, YWHAZ, BZW1, P2RY14, CENPP, TMBIM6, DDX21, SBDS, PLVAP, MPHOSPH9, EP400, PAXBP1, YWHAQ, SSNA1, SMDT1, APEX1, PLIN2, TTLL12, ITGA6, TASOR, IER5L, MRC1, TYROBP, ECPAS, DHFR, ARL5B, CCL21, RBBP7, SLC38A1, CSTF3, LDHB, BASP1, SRP19, ID3, ARHGDIA, PCNA, POLR2F, EXOC1, RNF19B, G3BP1, SYTL3, WASHC3, FOXO3, PSMB9, HMGB1, DDIT4, FOS, ELK3, DPY30, PRPF3, TRMT112, ODF2, SNX6, PSAP, ACTB, RUVBL1, MRPL30, ARPC1A, FN1, TAOK3, PDLIM1, KLC1, CCDC34, BTBD1, OGN, CGGBP1, ZNF75D, CLIC4, SH2D2A, CTSC, BMP2K, UBE2A, CDC20, STRAP, DICER1, RPLP2, NFKBID, NUCKS1, TRIP10, TNFSF10, TIPRL, PSMD1, CYTIP, DONSON, MSH6, SNRPE, UBALD2, ANO6, SAT1, ZBTB1, HADHB, AQP1, RALY, SMC1A, CUX1, MKNK2, DDX5, FNBP1, MORF4L1, TSPO, HIPK1, KPNA2, CAVIN3, NME2, PSMA1, LAX1, TGFBR2, NSD1, SPARCL1, BANF1, BRD4, CFD, CALM3, CYP51A1, DDX42, PSMC3, GOLIM4, ITGAV, N4BP2L2, NIBAN1, RPL26, KNL1, CAB39, YWHAB, PLK2, DBF4, SET, RPL12, OSTF1, HCLS1, BIRC3, DPM1, GNAI2, PSMA6, TPM4, MIS18BP1, ANXA5, RABAC1, PGM5, LIMS1, LTC4S, ARFGEF1, FBLN2, ZNF207, ATP5F1D, SIK1, MACROH2A1, TENT4B, TRIM28, IFNGR2, ANXA2, CRTC3, RARA, MAF, DDX3X, TCF25, SH3BGRL, STAG2, PUF60, TFDP2, PLA2G7, ITGA5, ATP6V1G1, ANKRD13A, ZMYND11, NDUFA12, NDUFA1, IKZF3, APOLD1, UBR5, RALBP1, RFC4, AKIRIN2, GORASP2, KPNB1, PSME2, EIF6, CORO1A, IER5, NDUFB8, MYBL2, MICOS10, NCOA7, GNG11, TMEM147, SARAF, PITHD1, STK17B, SF3B2, MRPS6, ATXN7L3B, C1R, SOD2, GAPDH, CDK4, NDUFC2, MBNL1, CNDP2, PTPN2, RAB8B, AHSA1, GPX1, RNF144B, RBM17, DUSP6, PABPN1, HNRNPD, SEC63, POLR1F, PAIP1, SMIM14, RAD23B, LMAN2, SLC25A4, KRTCAP2, LACTB, WDR33, DLGAP5, SRPK1, IVNS1ABP, ZDHHC14, RPL23, LPP, ARPP19, EPB41L2, SEC61B, CSNK2B, CEBPD, NUDT9, DDOST, NDE1, ELL2, CTNNBL1, TPM3, ADGRE5, KDM1A, ITM2B, CNBP, DAD1, CCDC88A, NDUFB6, SLA2, ELOA, HMGN3, RCBTB2, PPP1CB, CITED2, NDUFS3, AHR, ITPR2, VWF, CPNE1, TLK2, GAB1, SRSF4, NCKAP1L, ZBTB16, ARL8B, CXXC1, MXD1, RAPGEF2, TESK2, MCM4, TOMM5, SLBP, PPP2CB, RPL26L1, ACTG1, SFPQ, BLK, SLK, FGL2, SDF2, PHF11, ZMIZ1, PIGZ, TXN, DAZAP1, RPS6KA5, IFITM3, LLPH, TPI1, UBA2, EWSR1, PNRC2, GPBP1, SLC25A3, DPY19L1, EMP3, PCNX1, RAP1A, ALDH2, CD48, SUZ12, NDFIP2, KDM6B, AMZ2, TXN2, TUBA4A, BRI3, NPY, CTNNAL1, CD151, BNIP3L, AEBP2, PKM, P4HA1, ATP6AP1, PSMB5, HNRNPR, LARS1, ZBTB20, JUN, GNPTAB, DNAJB6, SUMO2, ETS2, MAGT1, ICAM1, MCM2, LDHA, SMCHD1, PLPP1, LUC7L, TXNL1, SYNPO2, KTN1, EIF1AX, LHFPL6, CIP2A, CAPNS1, VCP, KIF20A, BTG2, OXR1, LAMB2, CDKN3, UFC1, LMAN1, PRKAR1A, CD63, CRYL1, EMD, KIF15, PABPC1, PTPRB, RAN, GOT2, PNKD, ARHGAP18, ARL2BP, RANGAP1, TMEM129, PLS3, PDE4B, FABP4, SMAP2, NDUFS4, ERG, COPZ1, HNRNPC, PTPN6, VDAC1, ELOB, PREX1, SDCBP, ETFA, CNN3, FNDC3B, MRPL55, HPGDS, ITGA7, ENDOD1, TKT, NDUFB1, FKBP9, CD9, IL2RG, CENPA, RFC1, NXT2, TPR, TIA1, NFE2L2, ARHGDIB, WDR82, KIT, CD53, RBMX, IL1A, TNS1, SH3BP5, LIF, RUNX2, NDUFS6, CYTH3, NOTCH2, VAMP8, SPTY2D1, HDGF, PLA2G4A, PPP2R5A, CERT1, BAZ1B, FLNB, RNPS1, CTDSPL2, AP1B1, GON7, TFPI2, CAPZA2, ZBTB41, ACTR3B, TPM1, SNRPC, PLEKHB2, MYC, SPC25, CCT3, CELF1, CHD4, SUPT16H, UBR4, JADE1, NRP1, TP53, DARS1, RBM4, CTCF, N4BP1, FAM204A, COP1, CCNL1, IER3, NAP1L4, NOP58, RFC2, TMEM109, PLAUR, MIF, ASPM, ZC3H12A, SNRNP200, PLEKHA1, DCP2, RAD51AP1, CHORDC1, SHCBP1, NDUFA5, NCAPH, CHD2, ARHGAP10, PTBP1, SYS1, NSD2, PICALM, MYO1E, RTN4, ITPRID2, MAT2B, HLTF, EEF1D, THOC7, CDC26, ADAMTS1, C1S, TNFAIP8, YBX1, LAMA4, CCT5, LRRC43, PHACTR2, ASPSCR1, RUNX3, MRNIP, NNT, GNL3, REL, SRGN, PRDX2, HK1, ARRDC2, GADD45B, EXT1, SNRPD1, SRRT, ITGB1BP1, UQCR10, AKAP12, CFDP1, MRPS25, CSNK1A1, ECE1, SNRPF, STX3, FH, IL2RB, ARHGAP11A, B2M, PSMC1, VPS13A, NFATC2, SAMSN1, ZC3H11A, MPC2, ACAT2, EIF4G1, ARHGEF12, MTHFD1, SSR3, ANP32E, CREM, INTS6, MGST3, BGN, USP14, VPS36, GALNT1, BTAF1, JUNB, MCL1, GUCY1B1, DNAJC19, PSMA2, TPX2, ARGLU1, ASPH, SNX5, CDK19, NCF2, WDR77, CNOT6L, AMPD2, PPP2CA, LSM6, NDUFS8, TOP3A, ARID3C, SPCS2, CDC42SE1, GLO1, PTPN18, ATP5F1C, YME1L1, PSMD14, CSPG4, PSMB1, FMNL1, CD82, CYB5B, PDE7A, ITGB1, HECA, PIK3R6, PSMC4, NDUFAB1, MRPS16, CHCHD3, TRAPPC5, MAGI1, RPL37, PEA15, MAGOHB, HELLS, RPS27A, ZFP36L2, SEC13, SF3A3, PER1, NEDD9, AFF4, SNAPC1, ITGA1, CEP85L, RORA, GRAP2, NCK2, EIF2S2, ACTR2, RGS5, PBK, SEC61G, DNAJC8, CCN1, NDEL1, FKBP5, CEP55, ATAD2, BTK, CD247, THBS1, MAP3K20, RGS16, IL2RA, ITIH5, FAM111A, NKG7, ATP5MC3, AKT1, HNRNPA2B1, TPM2, THUMPD1, COX6C, PGAM1, UBB, TWF2, DENND4A, NT5C2, RASSF1, ERGIC2, GPD1, USP37, TSC22D1, EEF2K, SMC4, MTFR2, GGTA1, MAP4, HOOK3, CCNG2, GLS, DAZAP2, GEM, TXNIP, EPRS1, PRPF38B, RPN2, CTSB, DDX1, GADD45A, ARF6, TIPARP, STAG1, LYN, NPM1, GDI2, HMGA1, PPIG, NDUFS7, RPS3, ITGB2, UFM1, SMAD3, AGGF1, RAB18, CUL1, GABARAP, ARHGAP30, ACAT1, DYNC1LI1, PPP1CC, HSPA5, SH3GLB1, BRD8, EIF4E, EIF3L, SEC24A, EFNA1, CSE1L, HDC, TENM1, ZNF644, FABP5, COMMD1, MTPN, ADAMTS4, UQCRB, ATP5MC2, NAA15, KATNA1, STRBP, TAF15, TOR1AIP1, ADH5, ERRFI1, LCP2, KIAA1191, MED13, CNTRL, SRPRA, ACKR1, TRIP13, S100A11, CNTLN, ERH, TLE5, RPL22, ID2, SYNE2, NRP2, RAP1B, RALB, COPB1, CEP44, INCENP, ATP5F1A, TIMP3, DNAJB4, ERF, PARP16, COL4A1, GALNT11, LMNB2, RYBP, CRIM1, TALDO1, TRIO, SMARCE1, LTB, SELENOS, NUF2, CSRNP1, APP, ATP5MF, RRM2, MCM3, STXBP5, UBE2T, GRSF1, LYST, KIF2C, NDUFB10, MAPK14, FOXP1, SAE1, ARPC2, CALCOCO2, SKAP1, MAP7D1, TLE4, EPB41, CAV1, ATP5PO, SPCS1, IWS1, CAPRIN1, CHAF1A, PPM1G, DNAJB9, FEN1, MRPS10, RPL13A, CLIC1, CCT8, DBI, HES1, RPL22L1, BOD1L1, ATG3, SLC16A1, MORF4L2, MCM6, LGALS3, CCND3, ARHGAP45, NDUFB3, WIPF1, NDC80, SMARCC1, DOCK2, LBR, GATA3, TRRAP, ZMAT2, GOLGA7, CENPH, VEGFA, EEA1, CLEC3B, SGO2, HSPA9, RIOK3, COX6B1, SLC5A3, LCP1, UGCG, ACP1, SERPINB1, PIM1, CYYR1, MYH11, UHRF2, ATP5PF, ATP1B3, LSP1, LSM8, ARRB2, UBE2I, EMC3, RPS14, TBC1D4, SERINC3, IQGAP1, CD3E, DNAJA1, CAPG, NSMCE4A, DENR, CRYAB, NDRG3, HNRNPF, CLEC2D, DGKZ, ITIH4, ATP2B1, SMIM15, PIK3R1, RPL17, HSPA1L, CDKN1A, JAK2, BECN1, OXSR1, NFKBIE, KHDRBS1, PSIP1, TRIM24, CAPZA1, NUFIP2, HDAC1, RPL38, XTBD1, NOL8, UTRN, PSMB2, KDELR2, ZBTB11, PECAM1, RBM8A, FOXO1, ESYT1, ENSA, FSTL1, TSLIG3B, SMARCA4, AP2S1, TUBB, CPSF6, RSRC2, GSE1, CDCA2, EGR1, MAZ, S100A4, FILIP1, DNAJC9, NDUFB7, MKI67, CD3G, SNRPD3, MAPKAPK2, TNFRSF1A, NUP88, ROMO1, SWAP70, VWA5A, UGGT1, ZCCHC17, RAC2, MPHOSPH8, IL6ST, PELI1, ELF2, MIER1, ERO1A, RPL11, CD93, NFE2L1, CANX, CAT, ID1, CDCA7L, STK24, SPEN, SERF2, UBL3, GLRX, CAST, QKI, SPINT2, IL10RA, CLSPN, RAB13, ATP5ME, RHOA, SRI, ADIPOR2, PITPNC1, PRDX3, ADGRF5, ADIRF, SCAF11, GALNT7, CDCA3, PFN1, HSPH1, TM4SF1, CDC45, MAP1LC3A, EIF3I, GTSE1, ILF2, PPIA, AMD1, CTSD, ZCCHC8, CS, FXYD6, MED21, PA2G4, NIN, TMSB4X, EZH2, HMMR, ZC3HAV1, GNB2, NCAPD3, DYRK3, RACGAP1, ZFAND5, PLAGL1, IRF1, CSF2RB, EMP1, PTPN12, SPAG5, PARP2, PTPN21, HDAC2, RPS6, ENPP3, INPP4B, YBX3, RANBP1, ANAPC11, ARHGEF2, OSBPL8, PNN, KCTD9, ARG2, ALDH16A1, HYCC1, FTL, PTMS, MOB3A, PPP1R15B, TSC22D3, MSN, ZBTB7A, MAP3K8, DOCK10, KLF10, DYNC1I2, CDV3, ST3GAL1, ACYP1, TNFAIP3, RNASEH2C, CSNK2A2, SLC2A3, CD44, PSMD4, CAV2, ELF1, NUTF2, IRAG2, ANP32A, RNF2, NHERF1, COX6A1, RB1, SARNP, TRPV2, ZNRF2, WEE1, HAUS3, HINT1, VPS29, MAD2L1, PIM3, RBM6, SMNDC1, TOP2A, ITK, PPP1R10, TGFB1, RASGEF1B, EIF4H, PGRMC1, MITF, LYAR, DDIT3, PCNT, HMCES, FOSL2, RND3, ADGRG1, NDFIP1, IL6, CTSV, HECTD1, PDAP1, GIMAP1, CKS1B, CETN2, UBE2C, RCAN1, SMC2, PCYOX1, BCAM, CSDE1, SURF4, FAM50A, NCAPG2, LSM2, NUCLEOLIN, POLDIP2, LMNA, IFITM1, SLIRP, COBLL1, PSMA5, FHL5, FXR1, UBE2S, NDUFS5, OSTC, SORBS2, NUMA1, GNG2, MMRN2, UBR1, PTPN13, S100A10, MBP, MCM7, PLAT, CMPK1, GPI, DPYD, CNOT9, PLK3, RASD1, CYRIB, HNRNPUL1, CDC50A, RPL30, SUGT1, CCNYL1, BCAP29, TERF2IP, KLF2, APLP2, FOSB, CBX5, MARCKS, ACTN4, TYMS, VRK1, HS2ST1, LIMD2, CEP83, LONRF3, RAB9A, NDUFB5, PGM2, CTSK, DDRGK1, RCN1, C1QBP, NOP56, CENPE, VAT1, RPL7, CFL1, MRPS21, NIBAN2, BTBD9, ODC1, MLPH, IFRD1, CAVIN1, IMMT, PCGF5, APBB1IP, ATP2A3, RELL1, TNFSF9, NUP85, PRKACB, NAA50, PRPF8, PTP4A1, MRPL17, PDE3A, PSMD13, EZR, FLI1, ATP13A3, HBS1L, RWDD1, TRAPPC3, CHD8, EPS15, CXCL2, WDR83OS, ATXN7, PELO, ATP5MG, NR2F2, FRMD3, F2R, RBX1, TMPO, PMAIP1, TIFA, SPTBN1, IGFBP7, TCP1, IFI6, GTF2F2, TENT5C, BCL2L11, NUB1, SYPL1, ARPC5L, EIF4EBP2, TOM1, RGS1, NME3, GLRX3, MYH10, ARHGAP29, AKAP8L, HAT1, BUB3, RPS28, TNFRSF1B, EIF3E, EFHD2, PPA1, PTMA, LIMS2, STOM, RBPMS, RPL9, STK4, TMEM43, HDGFL3, SKIL, SYK, DIAPH3, HNRNPUL2, FUT8, MEF2C, FOXO4, TET2, PSMC6, DOCK5, PSMD12, RLF, SECISBP2, COL14A1, CLINT1, ADAMTS9, AHNAK, PGK1, DOCK11, VPS37B, LAPTM4B, GADD45G, U2AF2, PGRMC2, TOP2B, ATP1A1, MGP, EPAS1, RHOB, SERPINH1, PLK4, RUFY3, RFXAP, CENPF, GPR183, FBXO11, VPS26A, NUDT21, PLEKHO1, TSPO2, LSM4, ACAP2, SOCS3, ESF1, CTSH, CD79B, EMILIN2, CCAR1, MED4, DUT, PDCD4, PDS5B, PCMT1, NFIA, RGS10, FKBP3, POLR2G, GPN3, GPR132, KDELR1, TJP2, GNG5, PARK7, PTPN11, ZFR, MATR3, KCTD10, RELB, WDR76, XBP1, ETF1, FAM107B, SKIC8, RPS15A, DERL1, SNX9, MFF, NLRP3, CKAP2, TCEA1, RPS27L, FUNDC1, DDX17, DDX46, ZWILCH, TMEM258, PRIM1, SUCLG1, ORC6, DRAP1, SASH1, BUB1B, GCSAML, IPO5, STK17A, TTK, LITAF, DDX50, LAMP2, NFIB, NFKB2, CLEC2B, GPC5, POLR2E, XYLT1, GMFG, SSRP1, ARHGAP21, CIAO1, BCL6, HSD17B12, AP1AR, M6PR, ZC3H15, ARHGAP25, NBN, HNRNPK, RHOH, RAB21, LGALS1, PTGS2, LEO1, CALD1, KLHL15, ACADM, COPE, CLK4, NDUFA6, FAF2, PKIG, RHOG, LRPPRC, ARHGEF7, ENO1, FTH1, LPL, ANKRD44, CD81, COPS3, ADD1, DNAJB11, CDK1, JAML, AP3S1, NR1D2, PIGC, CCT6A, PRC1, SELENOF, KLF4, RRAD, P2RX1, NDUFB11, PRNP, DNMT1, HMGN5, CEP57, GLUL, SF3B3, BTG3, U2AF1, LRRC59, KIF2A, PILRA, HSPB1, TERF1, PALM2AKAP2, DBNL, KIF4A, PEBP1, CREB1, EPHB6, CBX1, ZRANB2, KIF22, CHCHD2, ANXA1, FCHSD2, TINAGL1, PSMA7, RAMP2, FERMT3, ALDH9A1, TMOD3, TAGLN2, GNB4, TAGLN, GNA13, ABCC1, RAD21, PSMB7, NEDD8, LAT, ICOS, PHACTR1, LIMCH1, GATA2, HPGD, BCL2A1, ELAVL1, MS4A2, NDRG1, BTG1, CBX3, CYTH1, UHRF1, KPNA3, AGAP1, SEC62, SAMD1, CCL2, TMED4, AP3D1, PPP3CB, DEK, STRN, CDK11B, ANAPC16, POLR2L, CD59, GUCY1A1, GANAB, ARF4, STT3B, SGO1, SMC3, NR3C1, THRAP3, NFKBIZ, HERPUD1, ESYT3, VDAC2, IMP4, CALM1, APOA1, NCAPG, PNP, CHMP3, GTF2I, PSMB6, EBF1, OAF, DIAPH1, NUCB1, CRLF3, FKBP2, RNASEH2B, MSH2, FZD4, RBBP6, RAB24, MRPL57, ETS1, UBE2E3, CEP350, NASP, TESC, U2SURP, PAQR5, HUS1, SLC25A6, AMFR, FXYD5, PABPC4, CNOT2, SDF4, GHITM, MAGOH, DOCK9, LUM, DDB1, RBM38, WNK1, IL7R, CBFB, KIF20B, IPO7, KIF11, KMT5A, TCF19, SPATS2, PDHA1, NEMF, AP1S3, PTPRM, ZEB2, ACSL4, SKA2, CD46, UBE2K, SPN, KIAA0930, ERAP1, CRIP2, VPS35, PFKP, ST6GALNAC4, HMGN2, WSB1, COPS4, NDUFV2, RPS27, CD83, LMNB1, G3BP2, RASGRP2, TCF3, SNAP23, STK26, ADD3, SF3A1, UBA1, HNRNPA1, HTRA1, CNIH1, MYLK, CRK, RGS2, CACYBP, SEC11A, ARAP3, MIA3, NR4A2, HNRNPA0, VAPB, FBL, STK10, CPE, SRP14, NUP50, LRRFIP1, UAP1, TRA2B, TP53INP1, S100A6, E2F8, TRIB1, FYN, MDH2, CSRP1, CYCS, RPL39, SLC1A5, SMC6, XRCC6, CDK2, HSPE1, NFIL3, EHD1, ACBD3, DEGS1, S1PR1, VBP1, NDUFB2, PDCD6IP, ANP32B, TPT1, GLA, MAP2K3, MCM5, SNRPB2, NACA, BHLHE40, SPTSSA, TRAF3IP3, COX7A2, SMARCA2, CENPN, IL18BP, LYPLA1, ANKRD10, MYO1G, ALOX5AP, SMIM3, SPCS3, NUDC, PXK, UBE2L3, LSM3, HIKESHI, PJA2, EIF2S3, RPS16, RPS8, VAV1, CEP170, KATNAL1, TAMALIN, ATP2B4, CDK5RAP2, TACC3, ARL4D, YWHAH, HNRNPH1, RASA2, IRF2BPL, MYO5A, SIVA1, LAT2, BUD23, CLEC14A, TMSB10, LAPTM4A, NCAPD2, SRSF1, CEP192, CERS2, IL6R, KIF23, UBQLN1, KMT2E, LFNG, SEM1, NR4A3, RAB27B, HSDL2, PPP4R3A, RTF1, BACH2, ACADVL, CIB1, TARDBP, CEP295, RPL34, SMARCB1, PET100, UBASH3B, PHF6, REEP5, SGK1, SRSF5, RPS25, ILF3, VAPA, ORC1, RBBP4, KIF5B, CTSW, LY6E, HMGB2, CCNB2, PPFIBP1, BACE2, PRKCA, YWHAE, FMNL2, HNRNPA3, PHB2, STT3A, CXCR4, UBXN4, SERPING1, DTNBP1, ATP5IF1, SLA, HNRNPL, CSTB, CYBA, RFC3, DHRS7, CIPC, VIM, MIDN, IL18R1, RPS6KA3, TMX1, HERC3, TMED10, ATF3, TOP1, G2E3, POLD3, METRNL, ACSS1, PRELID1, LSM5, MAP2K2, PTPRC, SRP72, RPA3, CDC37, SPOCK2, LSM14A, MTCH1, HSPA4, BUB1, CYSLTR2, GNG10, SUN1, PRP4K, PHLDA2, LAPTM5, TACC1, UBL5, ZNF367, UVRAG, CALU, TUBA1B, RER1, CCDC167, LMO4, DSTN, CD68, UBE2V1, SSB, FXYD7, CHMP4B, EDEM1, GTF2H3, CCT7, CNOT1, ST8SIA4, JAM2, IFT20, PIP4K2A, B4GALT1, PSEN1, SQSTM1, PDCD5, PRKCSH, NDUFB4, RPL6, LIG1, PRKCB, C2CD4B, ILK, DNAJC21, PPM1L, BAZ1A, IL4R, PSMB4, LXN, FERMT2, TOPBP1, IQGAP2, PHLDA1, SRSF3, GRK6, PCLAF, AKT3, USP1, ATP5F1B, HAUS6, MRPL20, ARL6IP1, LRCH1, RLIM, ENPP4, STAT1, KHSRP, ZFP36, CEP128, ANXA6, UACA, STX11, PBRM1, TK1, S100B, GRB2, GAB2, OTULIN, MYO1B, DDX24, CCDC25, ARHGEF6, CDCA7, SMARCA5, NDUFA11, MTF2, POLR2K, WWTR1, PFDN1, NAMPT, SF3B5, PNPLA8, SASS6, HIF1A, CDCA8, EML4, MXD3, TMEM165, PSMC5, TMED9, ATP5PB, NME1, HNRNPAB, TOB1, PSMB8, CMC2, FCGR3A, AGPS, RAD50, EIF5, PRDX6, SEC11C, HNRNPM

Column: 12915_2025_2390_MOESM20_ESM.xlsx-Sheet1-Supplementary_Table_S11_Source_data_of_the_marker_genes_of_five_fibroblast_subtypes_in_Fig_S9a
Genes (1137): PAXBP1, COL6A3, NUCB2, KDELR3, ACTB, RPS29, SUCLG2, SMARCB1, P3H1, SPTBN1, NCOA1, ADAMTS2, STOM, RHOBTB3, SPIRE1, EPS15, PGM5, FMOD, RPLP0, IGF2, IL11RA, LVRN, EMP1, YWHAB, LDHB, SERBP1, CBX1, LMNA, RSF1, RPL9, PABPC1, FNDC1, EPHB2, RPS21, EBF2, RPS15A, PPA1, RPL11, MGP, PLEKHH2, DRAP1, TMEM131, RPL27A, EEF1B2, NES, NFKBIA, CNTN1, SEMA3G, RAB13, PPP3CA, ADAM12, COPE, RPL18, MAF, FARP1, CTR9, GK5, PALM2AKAP2, USP34, COPZ2, MPC1, ITM2B, FSCN1, RPS3A, ASH1L, RRBP1, WNK1, SMAD4, UBE2E3, STMN1, FBXO11, ACAP2, THBS1, BOC, RPL31, COL8A2, BTG2, LDHA, UGP2, HSPB1, VASN, COX6C, CDC42BPA, GLIPR2, GPR153, DDAH2, IER2, ANXA6, ORMDL3, NUPR1, NIPBL, METRNL, NFIA, BEND5, QSOX1, ANGPTL1, SPATS2L, CLIC4, ORC4, LRIG1, RPS12, BAG3, COL24A1, DDX21, HMCN1, SLC2A3, AGA, MICOS10, NCOR1, SLC25A3, ZNF395, RPL14, CXCL14, TAX1BP1, VKORC1, LGR4, LAMB2, LIMA1, TGFBR1, MMP14, LUC7L3, STON1, TSPAN3, NASP, RPL26, MID1, NFAT5, IRX1, IVNS1ABP, CRYBG3, NPR1, SOCS3, ELN, MMP23B, CSRP2, TCERG1, RPS8, PSD3, VGLL3, DPYSL3, LOX, SELENOW, SRSF3, CAMK2D, PLAGL1, SELENOF, FAT4, OST4, YAP1, PTN, PABPC4, TSPAN6, DCN, SUMO2, IRF1, RPL4, ATP1A1, MON2, PHIP, HSP90AB1, GHR, H3-3A, FLNA, APCDD1, HTRA1, NPC2, PTGFR, LRIG3, THY1, SERPING1, IFI30, CALCOCO2, EGR1, P4HB, FIBIN, ADAMTS9, MBNL1, FAM174B, SSPN, SFRP4, FNBP4, SERPINF1, BRIX1, PAICS, RBFOX2, VEGFA, SPTY2D1, DENND2A, ITPR2, ITGA2, ST13, ABCC9, EMILIN2, SPR, BTBD2, SRSF5, FOLR2, TMTC2, ADAM22, CALM2, CAV1, EFEMP2, WDR43, SH3KBP1, PTPN13, NEO1, NOLC1, FTH1, NAV3, MFAP5, CCN1, ROCK2, TSC22D1, UACA, LAMA2, LHFPL2, IMPDH2, CPD, GRIA4, DHX9, ANK2, TPM1, ERCC6L2, MMP2, SLIT2, RARRES2, FN1, HNRNPK, CREB3L1, IFI6, RCN1, RPL29, HSPA9, ATP5MC2, EXT1, GADD45G, ZFHX4, RARRES1, KLHDC10, DUSP1, MAP4K4, GPC3, IQGAP2, RFC1, BRD7, RABAC1, ANP32B, FKBP10, ELOB, CD47, FBL, PI15, ATRX, SKP1, ACTG1, F13A1, ITGA9, HMGN1, VSTM4, CD9, RAN, FST, ZEB1, BCL2, TMSB10, EML4, UBE2H, SYNE2, MYOF, SNRNP70, GNG11, RPS13, CELF2, DYNLL1, C1QBP, PTPRG, BRWD1, ZFP36L2, WSB1, MAP4K3, MEIOB, CD63, EEF1G, FMNL2, ECM2, PDZRN3, AMOT, MDN1, PAMR1, SOX4, MYO1B, GOLM1, POLE4, DKK2, TOB1, PUM1, PTX3, PRSS23, TGFBI, SGCD, CASK, PRSS12, ANKRD17, BRD2, RAB8B, CST3, COLEC12, TUBA1A, SLC38A2, DNAJC1, VCAN, LMAN1, ZC3H10, CTHRC1, RALY, SQLE, IER3, RPS2, ADAMTS12, PSMA7, MARK3, SORT1, RAI14, JMJD1C, OAT, THSD4, OAF, ANXA2, RASSF8, PYCR1, TSPO, TUBB4B, MMP19, EIF4A2, PXDC1, COL19A1, CNPY2, ROBO1, TAF7, ENPP2, THBD, ASAH1, LAMB1, COL6A2, LUM, ST3GAL1, B4GALT5, NUCLEOLIN, PTGFRN, DDIT4, TNRC6B, DNAJA1, KHDRBS1, PTCH1, HSPD1, RPL18A, BEX3, S100A6, ANPEP, GNAI2, FKBP9, GADD45A, EGFLAM, TENT5C, DICER1, CALD1, PLEKHA5, AKAP9, MLLT10, RABEP1, MEST, PTMS, AKAP13, BAZ1A, LMNTD1, MED13L, ANP32A, SMARCC1, ITGB5, PLOD1, MRC2, PRRC2C, RPL22L1, ANTXR1, NF1, PROS1, DPT, RPL19, GPX8, HDGF, TSPAN11, HNRNPA1, TBC1D16, MAN1A1, TMEM119, NID1, MPDZ, DBI, HEY1, RACK1, H2AZ1, LAPTM4A, COLGALT1, FNDC3B, HNRNPM, GAA, RORA, GPM6B, RPL32, EMP3, CCNL1, ARF4, PCOLCE, NDFIP1, SEC61B, ANGPTL4, APOD, ADAMTS18, NAP1L1, FHL1, PRR13, BRD4, TPM3, HEXIM1, FBLN1, JUN, MOXD1, SEMA6D, NAALADL2, SLC38A10, ADAMTS19, KCTD10, ABI3BP, KIF5B, DLC1, PPIC, AUTS2, C1GALT1, ARHGAP10, CPQ, LHFPL6, PMEPA1, CEP85L, NPAS3, VASH2, NENF, BANF1, KLF6, CHD6, LRRC17, ERRFI1, HMGN3, FLNB, CCPG1, RPL15, RHOB, TNC, PPIB, EFNA5, IRX3, COL15A1, RPSA, SULF1, SNX9, RPS9, HUNK, TMED9, PRNP, LAMA4, EEF1A1, USP9X, TBX15, CERT1, BTF3, EBF1, NACA, RPL12, CD248, ATP2B4, AZIN1, CFLAR, SVIL, PEG10, CFH, GLO1, CDKN1C, CACNA2D1, TWIST1, SPARCL1, MTCH1, LSG1, RPL39, HPGD, PBX1, CPED1, STRN3, CAMK2N1, SEMA3D, EIF3A, OSR2, PRICKLE1, THBS2, RPL34, ZNF503, RPS15, CHD4, ADAMTS1, GGTA1, COQ10B, ITGBL1, MTHFR, PDGFD, LPAR1, QKI, PGRMC1, YIPF5, PRDX2, ATP2A2, KAT6B, RBBP6, CHD5, TAF1D, PTBP2, RAB7A, GPX7, CCT2, TPM4, CERCAM, PCDH7, CNBP, SEMA3C, PDGFRA, KMT2A, RPL3, REV3L, PAK3, FLNC, CALU, SERPINH1, GAS6, KARS1, DOCK1, PICALM, GLT8D1, RPS26, PTH1R, P4HA2, FOSB, SEC24D, CAT, DISP1, RAB11FIP2, CHST2, CDH11, EPB41L2, TRPV2, SH3BGRL, MCC, MGST3, GAS1, LBH, SLC41A2, NFIL3, SERF2, RAPH1, CDO1, MYC, SPARC, NBR1, CCT3, NIFK, SPAG9, MAP1B, DSTN, ID1, PUM2, GALNT5, TXNDC5, RPL23, CCN2, NCKAP5, ASAP3, JUNB, TOP2B, SRSF2, HNRNPH3, PRDX4, HDLBP, PRKG1, SLC7A10, VPS13B, TMBIM1, RPS16, TRIO, SPART, PPM1K, EPRS1, LUC7L, ZCCHC24, OAZ1, SMOC2, ANXA5, MFAP4, IFRD1, RBMS3, ANKRD12, F2RL2, CTSH, PTMA, OXR1, RUNX1T1, RPS17, TENM3, FABP5, NSD3, RBBP7, RPLP1, SASH1, LOXL2, ZFP36, TRMT112, EIF3E, TEAD1, KLF4, LDB2, LTBP1, CHD9, FREM1, ALDH1A3, CTDSPL, SMAD1, TNRC6A, ILF2, HSP90AA1, CHST3, YBX1, UBR5, ZBTB20, MASP1, RSRP1, PRTFDC1, PARVA, UGCG, RPL28, FNDC3A, MRPS26, YIF1A, RPL7A, SCUBE1, NDEL1, NRP1, COL5A2, COL4A2, ARHGAP28, CTSB, MRPS6, REEP5, CEMIP2, SRPX, KAZALD1, SHC1, DMRT2, B3GALNT1, ERBIN, RPL38, PENK, CEBPD, VIM, F2R, TGFB2, PDCD4, C1R, SLIT3, CCN4, GNG10, PWWP2A, TSLIG3A, HEXA, SCFD1, TUBB, KIF1B, CFL1, PPP1R15A, ATF3, PAK2, RPS20, LRRN4CL, KLK10, IFT57, PARD3B, BAZ2B, ATRAID, KCTD12, PHACTR2, PPP1R1B, PCDH11X, TMSB4X, NBL1, PLPP3, RPS5, PLXDC2, PPP1R10, SESN3, C1QTNF1, GNL3, CAVIN1, NFIB, GPX1, IKBIP, ZNHIT1, ZMIZ1, SMARCA2, BMP1, ANO6, SLC25A6, RPL23A, ANXA1, NCAM1, TBL1XR1, FNBP1, LAPTM4B, RPL6, ARID4B, CXCL13, RPL8, SND1, TENT5A, IGFBP2, TBX18, SLC5A3, MEF2C, DUSP11, RPL17, DIAPH2, TCF7L2, ARID5B, FUS, ZNF704, COL4A1, KLF3, S100A10, DDR2, BMPER, PTPRF, PCOLCE2, HMGB1, COL1A2, P3H2, SDK1, GADD45B, CCDC80, MCL1, HMGB2, CEBPA, RPL22, RPS18, EIF2AK4, TCF12, NUCKS1, GPC6, RPS4X, TOPORS, PIEZO2, TCF4, COL14A1, HSPE1, ODC1, DBN1, LPL, DST, COL21A1, SDF4, ZFP36L1, NR3C1, ID3, ADGRD1, FAM3C, U2SURP, RPS6, ARIH1, CD59, CHRDL1, NID2, XG, RPS19, ARHGAP31, DNAJB1, GLS, RBPJ, BICC1, PMP22, THBS4, CIRBP, NPM1, ITGB3, GALNT17, MAGI3, TMEM47, PRKAR1A, RBMS1, RPL5, RCN3, POLR2A, DLG1, OMD, FGF10, PRRC2B, NTRK2, GREM1, ATP5F1A, EHBP1, CKS1B, DLK1, SAMD4A, HSPA1L, PLK2, RPS7, SETD5, ID2, RBM39, CNDP2, GFRA2, RPL37A, AXIN2, DDX3X, FBXO24, TMEM132C, RALA, NT5E, ROCK1, MYCBP2, RPL36, TMED3, OLFML2B, RPL35A, BCLAF1, PPP1R12A, TRA2B, CSPP1, AFF4, KTN1, TMEM100, HUWE1, TMED4, SEMA5A, CREB5, CHD1, BTG1, CRISPLD1, CPE, PRRX1, SCARB2, SMAP1, CTBP2, PDGFRB, TIMP1, POSTN, GRN, PIK3R1, ADD3, ADGRA2, SNTB2, CD44, FGF7, RPL13, PRXL2A, RPL10A, CHD2, CPZ, CPXM1, LGALS3, FYN, TSC22D3, FBN2, SFRP2, LGALS1, PTK7, EIF4A1, ARL6IP1, MAP4K5, SPON1, SENP6, C4A, TRPS1, KMT2C, SRRM1, SELENOS, DCLK1, SRPX2, FKBP11, RPL21, C1S, NFE2L3, APOE, GEM, P3H4, CFD, IGFBP7, COL5A3, ROBO2, PTPRD, FBLN2, TIMP3, TXNIP, AP2M1, MAP4, PDE4D, SEMA6A, FGFR1, FUCA2, RPS3, CXCL12, EBF3, PRICKLE2, PPIA, RPL36A, PTPRM, RSRC2, IRX2, PXDN, AKAP12, COL27A1, IGSF3, HS6ST1, CCSER1, SMC6, RBMX, MYL6, TNXB, RPS23, WAC, PLAAT3, KSR1, COL5A1, FTL, ITIH5, SLC25A36, ENOX1, PKD2, PLPP1, APP, HNRNPAB, CYCS, PCSK9, RPS11, PTPRS, EPB41L3, MAFB, MMP27, RPS28, FXR1, TIMP2, HNRNPA2B1, AEBP2, CENPP, YWHAQ, COL12A1, ZNHIT6, ZNF106, CYGB, NPEPPS, PA2G4, TCEAL4, GAPDH, PDGFRL, NIN, SSRP1, COX7A2, NME2, NUSAP1, CD164, SPOCK1, RPL30, UBC, PPP2R2A, GXYLT1, SET, ADAMTSL1, PDIA5, OS9, CTSF, TOB2, ZNF462, NHERF2, ADGRL2, RPL7, RPS27, CDC42EP3, AIMP1, KIFAP3, COL3A1, HNRNPH1, SLC40A1, COPB2, SVEP1, FAM13A, RPS24, NOTCH2, TPBG, PLXDC1, ADAMTS4, NAV1, SNRPB2, KPNB1, IER5, HSPA4, SFRP1, ALDH1L2, MMP16, CNN3, LIMCH1, RPS27A, SRSF7, FZD4, CRABP1, PCF11, COPB1, TGFBR3, PPARG, NECTIN3, GXYLT2, IL33, CTSK, TNS1, MARCKS, MARCKSL1, COL16A1, CTSC, NOP56, NFKBIZ, NUFIP2, AEBP1, RPN2, RPL37, MDK, WWTR1, OGN, PSME1, DDX5, KDELR2, COL11A1, ANGPTL2, SETD2, FKBP14, NOP58, SHOX2, PCSK5, ADM, TOP1, LOXL1, COL6A6, SMC5, IFITM3, RPS25, SH3D19, RPL24, TSKU, OLR1, CNTLN, MED13, CALM1, GASK1B, HNRNPD, ATP2B1, RPL35, EIF4G3, ENAH, PARD3, MME, TNFAIP6, SFPQ, GJA1, FAP, CHID1, PLIN2, B3GNT9, ADGRL1, HNRNPA3, CKAP4, BASP1, ALDH9A1, MFAP2, TWIST2, UAP1, SPTAN1, SELENOM, CLEC3B, GALNT2, RNF149, RPS14, CAST, NDRG3, LAMC1, SDC2, EEA1, APBB2, LRP1, DEK, SH3PXD2A, GULP1, TMEM26, COL1A1, ADAMTSL3, FSTL1, FAM114A1, HNRNPDL, THBS3, IGFBP5, DAB2, MACF1, JUND, DNAJB11, IGF1, GPRC5B, IGSF10, MAGED1, NR4A2, PJA2, UBB, CYBRD1, KMT2E, PGRMC2, BCAS2, PDS5B, HMGN2, VCAM1, TLE5, GFPT2, VCL, ACER3, LMO4, TUBA1B, CACHD1, ASPN, FKBP7, ZEB2, ADAMTS17

Column: 12915_2025_2390_MOESM24_ESM.xlsx-Sheet1-Unnamed_3
Genes (100): EFNA5, THBS3, NCAM1, NAMPT, LAMB3, DSPP, THBS4, TGFB1, POSTN, COL1A1, ANGPTL1, ANGPTL4, ADM, LAMB1, PTN, MDK, CADM1, NRXN1, COL4A1, LAMA3, PROS1, CDH2, NECTIN1, FGF2, ICAM1, NCAM2, LAMA2, C4A, TNC, WNT6, L1CAM, IGF2, ADGRE5, SPP1, VEGFB, MIF, SEMA4A, EFNA1, SEMA6A, JAM3, NEGR1, ANGPTL2, SELL, VEGFA, PDGFA, PDGFC, GRN, WNT4, APLN, ANGPT2, CDH1, JAG1, LAMA5, LAMC1, CADM3, COL1A2, COL6A6, GAS6, TGFB3, PECAM1, APP, MPZ, CD46, FN1, COL9A3, ICOSLG, COL6A2, SEMA4C, COL4A2, HSPG2, RARRES2, CXCL12, JAM2, THBS2, TGFB2, HBEGF, FGF7, DLL4, SEMA3C, CDH5, CNTN1, NECTIN3, THBS1, ITGB2, SEMA6D, SEMA5A, COL6A3, EFNB1, PTPRC, IGF1, MPZL1, EFNA3, ESAM, LAMC2, LAMB2, PTPRM, CNTN2, LAMA4, AGRN, PDGFD

Column: 12915_2025_2390_MOESM24_ESM.xlsx-Sheet1-Unnamed_4
Genes (72): INSR, CADM3, ICAM1, EPHB2, EPHA4, JAG1, PLXND1, NEGR1, FGFR2, NCAM2, CNTN2, DAG1, IGF1R, MRC1, JAM2, KDR, CD36, NOTCH3, CD44, CD34, CMKLR1, PTPRM, PLXNB1, ICOS, PTPRZ1, PLXNA1, C3AR1, NCAM1, CDH1, CD55, NUCLEOLIN, CDH2, NOTCH1, ESAM, NECTIN3, NLGN3, SDC1, TEK, PLXNA4, L1CAM, JAM3, SPN, APLNR, EGFR, SDC2, VCAM1, MPZ, MPZL1, PODXL, NECTIN1, NECTIN2, ICAM2, CD74, PLXNB2, LRP1, CDH11, CADM1, CD47, PDGFRA, NOTCH2, NRCAM, CDH5, NOTCH4, CALCRL, TLR4, AXL, FGFR1, PECAM1, PDGFRB, CXCR4, FLT1, SORT1

Column: 12915_2025_2390_MOESM24_ESM.xlsx-Sheet1-Unnamed_8
Genes (33): PTN, MPZ, SELL, ESAM, ICOS, SPP1, CDH1, PROS1, IGF1, ITGB2, PTPRC, F11R, AGRN, ADGRE5, CALCR, SEMA3B, L1CAM, APP, CD46, GRN, DSPP, NCAM1, SEMA3F, MIF, CHDH, EGF, THBS1, NAMPT, PECAM1, VEGFA, PTPRM, FN1, CDH5

Column: 12915_2025_2390_MOESM24_ESM.xlsx-Sheet2-Unnamed_3
Genes (97): EFNA1, LAMA5, SEMA3C, VEGFB, EFNA3, DSPP, TGFB2, CDH1, WNT6, THBS3, COL4A2, WNT4, NCAM2, COL4A1, CADM3, APP, AGRN, HSPG2, LAMA4, MIF, C4A, CADM1, LAMC2, IGF1, PTN, ICAM1, SELE, THBS4, NCAM1, L1CAM, ANGPT2, SELL, THBS1, MPZ, PTPRM, LAMB3, MPZL1, COL6A2, NEGR1, FGF2, COL1A1, CXCL12, JAM2, EFNA5, SEMA4C, TNC, LAMB2, GAS6, ICOSLG, PECAM1, COL6A3, ANGPTL4, PROS1, ESAM, LAMC1, NECTIN1, LAMB1, PDGFD, APLN, ADM, SPP1, FGF7, LAMA3, MDK, IGF2, CNTN2, POSTN, ANGPT1, ANGPTL1, CD46, ITGB2, PDGFA, VEGFA, TGFB3, THBS2, NRXN1, DLL4, EFNB1, PDGFC, NECTIN3, COL6A6, CDH2, FN1, GRN, SEMA6D, CDH5, ANGPTL2, SEMA5A, TGFB1, COL1A2, COL9A3, JAG1, HBEGF, NAMPT, PTPRC, JAM3, LAMA2

Column: 12915_2025_2390_MOESM24_ESM.xlsx-Sheet2-Unnamed_4
Genes (67): NCAM1, NOTCH2, CD44, C3AR1, JAM2, NEGR1, IGF1R, JAM3, CALCRL, CNTN2, FGFR1, CDH1, CADM1, PTPRM, CDH5, PODXL, PLXNA1, CD74, SDC1, NOTCH1, SPN, LRP1, L1CAM, AXL, NLGN3, TEK, MRC1, FLT1, INSR, ICOS, SORT1, ICAM1, PLXNB2, EPHA4, APLNR, NECTIN3, VCAM1, GLG1, CDH11, CD47, NUCLEOLIN, PECAM1, NCAM2, PTPRZ1, TLR4, ICAM2, EPHB2, CADM3, MPZL1, PDGFRA, NOTCH3, CD34, PLXND1, CXCR4, NECTIN1, KDR, MPZ, NECTIN2, JAG1, EGFR, SDC2, FGFR2, PDGFRB, CDH2, CD36, ESAM, DAG1

Column: 12915_2025_2390_MOESM24_ESM.xlsx-Sheet2-Unnamed_8
Genes (33): SEMA3B, PTPRM, MPZ, NCAM1, SELE, THBS1, CDH1, EGF, VEGFA, GRN, PECAM1, CALCR, PTPRC, L1CAM, SEMA3F, CD46, SELL, F11R, CDH5, SPP1, ITGB2, IGF1, MIF, ESAM, CHDH, ICOS, PROS1, FN1, DSPP, AGRN, NAMPT, APP, PTN

Column: 12915_2025_2390_MOESM24_ESM.xlsx-Sheet3-Unnamed_3
Genes (67): CSF1, THBS1, CCL5, LAMA3, FGF2, PDGFA, MDK, NEGR1, ADM, AGRN, CD46, JAG1, COL1A1, PTPRM, LAMA2, DLL4, PGF, CXCL2, MIF, EDN1, CADM3, COL4A1, SPP1, COL6A2, LAMB3, HSPG2, TNXB, SEMA7A, IGF2, SELE, KITLG, ANGPTL4, COL6A3, JAM2, JAM3, LAMB1, CADM1, COL1A2, MPZL1, ANGPTL1, CXCL8, APP, NCAM1, L1CAM, COL4A6, IGF1, PROS1, PDGFC, LAMA4, ITGB2, CXCL13, PECAM1, CDH1, FN1, VEGFA, COL4A2, LAMB2, FGF7, CCL14, MPZ, CDH5, CCL2, PTN, PTPRC, ESAM, LAMC1, THBS2

Column: 12915_2025_2390_MOESM24_ESM.xlsx-Sheet3-Unnamed_4
Genes (44): FGFR1, CSF1R, CDH1, PDGFRA, NEGR1, NOTCH3, MPZ, ACKR1, ICAM1, CD47, JAM3, L1CAM, GLG1, PLXNC1, NUCLEOLIN, AXL, ESAM, SDC2, NCAM1, JAG1, IGF1R, EDNRB, DAG1, KDR, NOTCH2, CD44, CALCRL, CDH11, MPZL1, CADM1, CADM3, LRP1, NOTCH1, JAM2, KIT, MRC1, PTPRM, PECAM1, CD74, SDC1, PDGFRB, CD36, FLT1, CDH5

Column: 12915_2025_2390_MOESM24_ESM.xlsx-Sheet3-Unnamed_8
Genes (27): FN1, SPP1, RNASE2, AGRN, NCAM1, VEGFA, L1CAM, PTN, MIF, CRYGC, IGF1, PTPRM, ESAM, APP, SELE, CALCR, PROS1, THBS1, CHDH, ITGB2, CD46, PTPRC, KIT, MPZ, F11R, CDH5, PECAM1

Column: 12915_2025_2390_MOESM24_ESM.xlsx-Sheet4-Unnamed_3
Genes (75): TNXB, THY1, LAMA4, ANGPTL4, LAMA3, PTPRM, CCL2, IGF1, TGFB2, LAMB2, COL4A6, CDH1, LAMC1, TGFB3, COL6A2, VWF, PDGFA, CDH5, FGF2, MDK, ANGPTL1, MPZL1, COL1A1, L1CAM, COL4A1, JAM2, JAG1, CD46, FGF7, COL6A6, COL6A3, VEGFA, COL4A2, ADM, SPP1, THBS1, EDN1, CADM3, ESAM, SEMA7A, COL1A2, PROS1, NECTIN3, NCAM1, MIF, CCL5, LAMB1, PECAM1, CXCL12, AGRN, LAMA2, ITGB2, NEGR1, SELE, JAM3, POSTN, LAMC3, CADM1, TGFB1, KITLG, HSPG2, CSF1, FN1, THBS2, CXCL2, PGF, CXCL8, DLL4, MPZ, APP, LAMB3, CCL14, IGF2, PTPRC, PTN

Column: 12915_2025_2390_MOESM24_ESM.xlsx-Sheet4-Unnamed_4
Genes (45): JAG1, PLXNC1, JAM2, KDR, SDC2, NUCLEOLIN, AXL, NOTCH3, CALCRL, CDH11, CD44, CSF1R, CADM1, ESAM, NEGR1, CADM3, JAM3, KIT, ACKR1, ICAM1, PTPRM, CDH5, MPZ, SDC1, CD47, CDH1, L1CAM, MRC1, MPZL1, FLT1, CD36, NOTCH2, LRP1, NCAM1, PDGFRA, CD74, PDGFRB, NOTCH1, CXCR4, EDNRB, NECTIN2, DAG1, GLG1, FGFR1, PECAM1
